Gene lists read by software from the paper's tables and supplementary files (Rummagene). Names were converted to human gene symbols, whatever the organism studied; row order is not kept.

Genes (13): ABCC8, APPL1, BLK, CEL, GCK, HNF1A, HNF1B, HNF4A, INS, KCNJ11, KLF11, NEUROD1, PAX4
Column: PEDM-30-52638.nxml-Table_II-Gene

Paper: PMC11037089
